Gene lists read by software from the paper's tables and supplementary files (Rummagene). Names were converted to human gene symbols, whatever the organism studied; row order is not kept.

Genes (9): CYP2C18, MOCOS, CTSE, XDH, DRD2, ATP6V0A4, MBOAT2, SLC2A1, ERFE
Column: Table1.DOCX-1-Gene
Caption: Click here for additional data file

Paper: PMC9846079
